Paper: PMC4306428
Source: Rummagene, which extracts columns of genes from supplementary tables. Genes are given as human symbols even where the study used another organism, and not in the table's order.

Column: v1.xml-Table_2-Gene
Genes (9): CDKN2A, PDGFRB, PTEN, PIK3CA, RAC1, NRAS, BRAF, NF1, IGF1R
